Paper: PMC10669615
Source: Rummagene, which extracts columns of genes from supplementary tables. Genes are given as human symbols even where the study used another organism, and not in the table's order.

Column: antioxidants-12-02007.nxml--Protein_Name
Caption: a group of proteins predicted to undergo phosphorylation by c-Abl (Supplementary Figure S1A and **Table 1**)  Sites in mitochondrial proteins predicted to undergo phosphorylation by c-AblMFN2MFN1B2L13NIPS2VP13DDNM1LRAB24MIC26PGAM5SYJ2BMIC27NIPS1BAKSEPT4FKBP8MIGA1SAHH2B2CL1OPA1MTX3
Genes (12): FKBP8, MFN2, PGAM5, MFN1, DNM1L, APOO, OPA1, BAK1, MIGA1, RAB24, MTX3, SEPTIN4
